Paper: PMC11414398
Source: Rummagene, which extracts columns of genes from supplementary tables. Genes are given as human symbols even where the study used another organism, and not in the table's order.

Column: ijbsv20p4731.nxml-Table_1-METTL_series_Protein_vs_HSP90AA1_Protein_Pearson_s_correlation
Genes (14): CAMKMT, METTL14, METTL17, METTL18, METTL25, METTL26, METTL2B, METTL3, METTL5, METTL6, METTL8, METTL9, TMT1B, TRMT44
